Gene lists read by software from the paper's tables and supplementary files (Rummagene). Names were converted to human gene symbols, whatever the organism studied; row order is not kept.

Genes (77): ADIPOQ APOB ARFGEF1 ARHGAP25 ARHGAP4 B3GALT5 CA3 CAMK2B CCL20 CCR6 CD22 CD37 CD79B CD83 CDHR5 CHMP4B CHST3 CLDN4 CLEC3B CLU CNR2 CORO1A CSK CXCL13 CXCR5 CYBA DMP1 FABP4 FARSA FCER2 FCMR FCRLA GIMAP6 GRAP HLA-DMB HLA-DOA HLA-DQB1 HVCN1 IFI44 IFIT1B IFIT2 IL21R IL2RG IRF5 ISG15 LILRB3 MS4A1 NHLRC2 OAS2 PABPC1 PHF11 PLCD3 REG3A REG3G RTP4 SEC61A1 SIPA1 SLC16A6 SLC49A4 SLFN12L SPIB SPPL2A STAP1 TAOK1 TBC1D10C TBC1D20 THAP12 TNFRSF13C TNKS2 TOR1AIP1 TRPV6 TTC3 TXNIP USP18 WDFY1 WDFY4 XAF1
Column: 41467_2018_7750_MOESM3_ESM.xls-comparison_Mut_vs_WT_d0-Symbol
Caption: We next examined at high-resolution the colon and caecum of Nlrp**1**  Supplementary Data 1

Genes (696): AADAC ABAT ABCB1 ABCB4 ABCB9 ABCG2 ABHD6 ACAA2 ACOD1 ACSL1 ACSL3 ACSL4 ACSM3 ACSS1 ACTA2 ACTC1 ACTG2 ACVR1C ADA ADAMTS18 ADCK5 ADGRF1 ADH1C ADH5 ADM ADRA2A AFF3 AFM AGT AHCYL2 AHNAK AHRR AK4 AKAP19 AKR1C3 ALDH1L1 ALDH2 ALDH6A1 ALDOB ALPP AMBP ANK1 ANK3 ANKH ANKRD37 ANKS6 ANPEP ANXA1 ANXA3 AOC1 AOC3 APCDD1 APOL6 AQP1 AQP4 AREG ARG2 ARHGAP20 ARL3 ART3 ASB4 ASNS ATG16L2 ATP1B2 ATP2B1 AUTS2 AZGP1 B3GALT5 BAK1 BANK1 BARX2 BATF2 BCL11A BCL2L15 BEST2 BEX4 BHLHA15 BHMT2 BIRC5 BKGD BMP2 BNIP3 BPHL C1QTNF4 C1orf116 C2CD4A C2CD4B C3orf18 C6orf47 CA4 CABLES1 CACNA1S CARD14 CAVIN2 CBR3 CCDC107 CCDC15 CCDC198 CCDC66 CCDC71L CCDC93 CCL2 CCL20 CCNA2 CCR7 CD14 CD177 CD22 CD300E CD320 CD38 CD83 CDA CDCA8 CEACAM18 CEBPB CEBPD CELA1 CEMIP CEP104 CEP55 CES1 CHAC1 CHGA CHGB CHI3L1 CHP2 CHRDL2 CIDEC CIMAP1B CIPC CIT CKAP4 CKM CKS1B CLDN8 CLEC4D CLEC4E CLVS1 CMA1 CMTM8 CNKSR3 CNN1 CNR2 COBL COL8A2 COLEC10 COQ8A COX7A1 CPED1 CPM CPN1 CPS1 CPXM1 CREB3L3 CRELD2 CSAD CSPG5 CSRP1 CSTA CTH CTNNAL1 CTSC CUBN CXCL10 CXCL14 CXCL2 CXCL6 CXCR5 CYBRD1 CYP26B1 CYP2C18 CYP2C8 CYP3A7 CYP4B1 CYP4F8 CYTIP DACH1 DAPL1 DBP DCP2 DDAH1 DDC DDX60 DERL3 DES DHRS9 DIO1 DMGDH DMPK DNAJB4 DPEP1 DPH3 DPYD DRC1 DTX1 DUOX2 DUOXA2 DYNLT1 E2F7 E2F8 EAF2 ECHDC3 EDN1 EDNRB EGLN3 EGR1 EHHADH EIF2S2 EIF4E3 ELAPOR1 EMC9 EML1 ENO3 ENPEP ENTPD5 ENTREP1 EPGN EPHX2 EPOP ERO1A ESRRG ETS1 F2R FABP2 FADS3 FAM161A FAM222A FAM234B FBP1 FCER2 FCGR1A FCMR FGFR2 FHL1 FIBIN FKBP11 FLNA FLYWCH2 FMO1 FMO5 FNDC5 FOS FRAT2 FUT2 FUT8 FZD3 GAL3ST2 GALR2 GAS2L3 GBP2 GBP4 GBP5 GBP6 GBP7 GCH1 GDA GDPD2 GGH GIMAP1-GIMAP5 GJA5 GLO1 GLP2R GLS GMPR GNA14 GNAI1 GNAL GNAS GPAM GPD1 GPT GPT2 GRPR GSDME GSTA5 GSTM5 GZMA H1-2 H1-3 HAO2 HBB HHATL HIF1A HILPDA HK2 HKDC1 HLA-DMB HLA-DOA HMGCR HMGCS2 HMOX1 HOXA11 HP HSD17B13 HSD3B1 HSPA12A HUNK HYKK HYOU1 IDI1 IDO1 IFI16 IFI44 IFIT1 IFIT1B IFIT2 IFNG IFT172 IFTAP IGDCC4 IGFBP2 IGFBP5 IGSF10 IHH IL11 IL13RA1 IL18BP IL1B IL1RN IL22RA2 IL2RA IL33 IL34 IL6 IL7R IMMP2L INF2 IQSEC1 IRF2BPL IRF7 IRGM ITIH5 ITPKC ITPR2 KAZALD1 KBTBD11 KCNA1 KCNF1 KCNQ1 KCTD17 KHK KIF15 KIF23 KIFC1 KIFC2 KLHDC9 KLK3 KRTAP13-2 LAP3 LDAH LGALS2 LGI2 LIMS2 LMAN1 LPAR3 LPIN2 LPL LRFN3 LRG1 LRRC1 LRRC4 LTB4R LTF LY6D MACROD1 MANF MAOB MARCO MAT2A MATN2 MB21D2 MBP MCOLN1 MEDAG MEP1A METTL26 MFAP3L MFSD2A MIA MKRN2OS MKX MMP10 MMP3 MMP9 MS4A10 MS4A8 MSLN MSRB2 MTCL2 MTFR2 MTHFD2 MYCBPAP MYH11 MYH2 MYL7 MYL9 MYLIP MYLK MYO18B MYOM2 MZB1 NAGS NCEH1 NDC1 NETO2 NFATC1 NFIL3 NLRX1 NOS2 NPC1 NR1D1 NR1D2 NR2E3 NR4A1 NRAP NT5E NTN3 NTN5 NTRK2 NUDT4 NYAP1 OGN OPLAH OSGIN2 OSMR OTC P4HA1 PAPSS2 PAQR5 PBLD PCCA PCP4 PCSK5 PCSK9 PDE8B PDIA4 PDK4 PDPN PDXK PFKP PGBD5 PGC PGM5 PHGDH PHLPP2 PHYH PIGA PIGZ PIMREG PISD PLA2G5 PLAUR PLBD1 PLEKHG6 PLET1 PLIN4 PLS3 PMM1 PMP22 PNPO POPDC1 POPDC2 PPARGC1A PPME1 PPP1R3D PPP1R42 PRDX6 PRNP PROCR PRR32 PRR5L PRSS16 PRSS23 PRSS27 PRXL2A PSAPL1 PSAT1 PSD3 PSMB9 PTK6 PTPN13 PTPRB PTPRF PTX3 PYROXD2 QPCT RAB6B RAC3 RAD51 RADX RAPH1 RARB RARRES2 RASGEF1B RASSF4 RASSF6 RASSF9 RBPMS2 RDH16 REC8 REEP6 REG3A REG3G REG4 RETREG1 RETSAT RGCC RGS1 RGS2 RGS5 RHOD RIMKLA RIPK3 RNASE4 RNASET2 RNF152 RNF183 RNF32 RRM2 RSAD2 RUMY1 RUNX1T1 S100A14 S100A16 S100A8 S100A9 S1PR1 SAT2 SATB1 SAXO1 SCIN SCN3B SDR42E1 SELENOP SELL SERPINA3 SERTAD1 SESN2 SGK1 SH3BP5 SHISA2 SHPK SIDT1 SLC10A2 SLC13A2 SLC15A2 SLC16A1 SLC16A11 SLC16A3 SLC16A9 SLC1A1 SLC20A1 SLC22A4 SLC26A3 SLC27A2 SLC27A4 SLC28A3 SLC2A4 SLC30A10 SLC35E3 SLC37A2 SLC3A1 SLC40A1 SLC47A1 SLC49A4 SLC51B SLC5A9 SLC60A1 SLC6A4 SLC7A11 SLC7A5 SLCO2A1 SLITRK6 SLPI SMPDL3B SMPX SNN SNRK SOCS1 SOCS2 SOCS3 SORBS2 SPARCL1 SPATS2L SPINK1 SPP1 ST3GAL4 ST3GAL5 STAP1 STARD5 STAT1 STC2 STEAP1 STEAP4 STOM STUM STXBP5L SULT1B1 SULT1C2 SYCN SYNE1 SYNM SYNPO2 SYT8 TACC3 TAGLN TAP1 TAT TBC1D10C TBC1D16 TC2N TCF21 TCF23 TEAD4 TEF TENT5B TENT5C TEX9 TFRC TGM2 THPO TIAM2 TIFA TIMP1 TLR4 TMC7 TMEM117 TMEM171 TMEM252 TMEM35A TMEM38A TMEM50B TMIE TMT1A TNF TNFAIP3 TNFRSF13C TNFRSF19 TNFRSF1B TNFSF10 TNFSF13B TNIP3 TNNI1 TNS1 TPPP TPPP3 TRDMT1 TRHDE TRIB3 TRIM10 TRIM15 TRIM29 TRNP1 TRPA1 TRPM6 TRPV6 TSC22D1 TSPAN2 TSPAN3 TTBK2 TTC39C TTR TUT4 TXNIP UBE2B UBE2C UGT1A1 UGT2B28 UGT2B7 UGT8 UHRF1 UNC5A VAV3 VCAN VEGFD VPS13C VSTM5 VWA5A VWF WARS1 WFDC1 WHRN WSCD2 XDH XRCC4 YIF1A YPEL3 ZBP1 ZBTB42 ZC3H12A ZDHHC2 ZNF318 ZNF428 ZNF536 ZNF618
Column: 41467_2018_7750_MOESM3_ESM.xls-comparison_WT_d0_vs_d7-Symbol
Caption: We next examined at high-resolution the colon and caecum of Nlrp**1**  Supplementary Data 1

Genes (860): AADAC ABAT ABCA1 ABCB1 ABCB4 ABCB6 ABCB9 ABCC5 ABHD3 ABHD6 ACBD4 ACOD1 ACSL1 ACSL3 ACSL4 ACSM3 ACTA1 ACTA2 ACTC1 ACVR1C ADAM33 ADAMTS18 ADAMTS8 ADH5 ADIPOQ ADM ADRA2A AFM AGTR1 AHCYL2 AHNAK AHRR AICDA AK2 AK4 AKNA AKR1C3 ALDH1L1 ALDH2 ALDH6A1 ALDOB ALPP AMBP ANK1 ANK3 ANKH ANKRD24 ANPEP ANXA1 ANXA3 AOC1 AOC3 APBB1IP APOBEC2 APOBEC3B APOL6 AQP11 AQP4 ARF1 ARG2 ARHGAP20 ARHGDIB ARL3 ARL4D ART3 ASB4 ASNS ATP1B2 ATP2B1 AUTS2 AZGP1 B2M B3GALNT1 B3GALT5 B3GNT5 B3GNT7 BARX2 BATF2 BCAT1 BCL2L15 BHLHA15 BKGD BMP2 BMP8A BNIP3 BPHL BPNT2 BTK C1GALT1 C1QTNF4 C1R C1orf116 C2CD4A C2CD4B C3 C3orf18 C5 C6orf62 CA3 CA7 CABCOCO1 CABLES1 CACNA1G CACNA1S CACNA2D2 CALCRL CALHM6 CALR CARD14 CAV3 CAVIN1 CAVIN2 CBR1 CBR3 CCDC106 CCDC107 CCDC15 CCDC93 CCL19 CCL20 CCN1 CCR6 CCS CD14 CD177 CD300E CD320 CD36 CD38 CD47 CD5 CDA CDC42EP3 CDC50B CEACAM18 CEACAM20 CEBPB CEBPD CELA1 CELSR1 CEMIP CES1 CFD CHMP4B CHP2 CHPT1 CHRDL1 CHST11 CHST13 CHST3 CIDEA CIDEC CIMAP1B CIPC CISH CKAP4 CKB CKM CLCA4 CLDN2 CLDN4 CLEC3B CLEC5A CLMP CLU CMTM8 CNKSR3 COBL COL23A1 COL8A2 COLEC10 COQ8A CORO1A COX7A1 CP CPE CPM CPN1 CPXM1 CPXM2 CREB3L3 CRELD2 CRIM1 CSAD CSPG4 CSPG5 CSRP1 CST7 CSTA CTF1 CTH CTNNAL1 CTSC CUBN CXCL10 CXCL13 CXCL2 CXCL6 CYBRD1 CYP20A1 CYP26B1 CYP2C18 CYP2C8 CYP2C9 CYP2E1 CYP2F1 CYP2S1 CYP4B1 CYP4F8 CYS1 CYTL1 DACH1 DBP DCT DDAH1 DDC DDX43 DDX60 DEF6 DERL3 DES DGKG DGKH DGLUCY DHRS9 DHX58 DIO1 DIXDC1 DMD DMP1 DMPK DNAI4 DNAJB4 DPEP1 DPPA5 DPYD DTNA DUOX2 DUOXA2 DUSP10 DYNC1LI1 DYNC2I1 DYNLT2B E2F7 EAF2 ECHDC3 EDN1 EDNRB EEIG1 EFHB EGLN3 EGR1 EGR2 ELAPOR1 EMC9 EMCN EML1 EMP2 ENAH ENKUR ENO3 ENPP5 ENTPD5 EPHX2 EPOP ERO1A ESM1 ESR1 ESRRG EXOC3L2 F2R FABP2 FABP4 FADS3 FAM161A FAM222A FARSA FAT4 FBLN7 FBP1 FBXL16 FDXR FEN1 FERMT2 FES FGFR2 FHL1 FIBIN FILIP1 FKBP11 FLNC FMO1 FMO5 FN3K FNDC5 FOS FOSB FOXF2 FRAS1 FRAT2 FRMPD1 FUT2 FUT8 FXYD1 FXYD6 FZD3 GABPB1 GADD45A GAL GAL3ST2 GALR2 GAS1 GBP2 GBP5 GBP6 GBP7 GCH1 GDA GHR GJA5 GLP2R GMPR GNA14 GNAI1 GNG11 GPAM GPD1 GPR17 GPR37L1 GPT GPT2 GRB14 GRP GSDME GSTK1 GSTM1 GSTM3 GSTM5 GTF2A1 GUCY1A1 GZMA H1-2 H1-3 H2BC11 HADH HAO2 HAS2 HBB HBE1 HCLS1 HECTD4 HHATL HIF1A HK2 HKDC1 HLA-A HLA-DMA HLA-DMB HMCN2 HMGCS2 HMOX1 HOXA11 HPGD HSD17B13 HSD17B2 HSD3B1 HSD3B2 HUNK ICAM1 ICOS IDO1 IFIT1B IFNG IFTAP IGDCC4 IGF2 IGFBP2 IGFBP5 IGSF10 IGSF3 IHH IL12RB1 IL15 IL18 IL18BP IL1R2 IL1RN IL21R IL22 IL27RA IL33 IL34 IL4R IMMP2L INF2 IRAG1 IRF2BP2 IRF7 IRGM ISG15 ISOC2 ITGA1 ITGA11 ITGA8 ITGAL ITIH5 JCAD JUN KAZALD1 KCNA1 KCNA6 KCNF1 KCNJ8 KCTD15 KCTD17 KHK KIAA0408 KIF15 KIF23 KIF26A KIFC1 KIFC2 KLHDC9 KLHL27 KLHL6 KLK3 KRT23 KRTAP13-2 LAP3 LAT LCN2 LCP1 LDAH LDHB LEPR LGI2 LIMS2 LMAN1 LMNB1 LMOD1 LMTK1 LPL LPXN LRFN3 LRG1 LRIG2 LRP4 LRP8 LRRC4 LRRC59 LSS LTF MACROD1 MAGEH1 MANF MAOB MAP4K1 MARCO MATN2 MCM3 MCOLN1 MCRIP2 MEF2B MEIS2 MERTK METTL15 METTL26 MFAP3L MFSD2A MIA MKX MMP15 MMP3 MMP9 MMS22L MOGAT2 MRAP MS4A10 MS4A8 MSRB2 MTCL2 MTFR2 MUC13 MYBL2 MYCBPAP MYH11 MYH2 MYL4 MYL7 MYL9 MYLK MYO18B MYOM1 MYOM2 MZB1 NAGS NCAM1 NCEH1 NCF2 NCOA7 NEFL NENF NETO2 NEXN NFIL3 NFKBIZ NID1 NKD1 NLRX1 NQO1 NR1D1 NR1D2 NR2E3 NR4A1 NRAP NREP NRP2 NT5E NTS NUDT4 NXPH3 NYAP1 OAS2 ODF2 OGN OPHN1 OPLAH OSGIN2 OTC P4HA1 PABPC1 PALLD PALMD PAQR5 PCCA PCDH12 PCDH17 PCNX1 PCP2 PCP4 PCSK5 PCSK9 PDE11A PDE4DIP PDE8B PDIA6 PDK4 PDXK PDZRN3 PELI2 PFAS PFKP PGBD5 PGLYRP1 PGM5 PHGDH PHLDA3 PHLPP2 PHYH PIERCE2 PISD PITPNM3 PLA2G12B PLA2G4F PLA2G5 PLCD3 PLEKHA1 PLEKHG6 PLET1 PLIN1 PLIN4 PLP1 PLS3 PLXNA2 PMM1 PMP22 PNPO POPDC1 POPDC2 POU2AF1 PPARA PPM1E PPP1R1A PPP1R3C PRAP1 PRDX6 PRKCZ PRLR PRNP PROCA1 PROCR PRR5L PRSS16 PRSS23 PRSS27 PRXL2A PSAT1 PSD PSMB8 PSMB9 PTK6 PTN PTPN13 PTPRB PTPRF PTPRS PTX3 QPCT RAB3B RAB6B RADX RAI14 RAPH1 RARB RARRES2 RASGEF1B RASL12 RASSF10 RASSF4 RBMS3 RBPMS2 RDH16 REC8 REEP6 REG3A REG3G RETN RETSAT RGCC RGS2 RGS5 RHOBTB3 RHOD RHOU RIMKLA RIMS1 RIPK3 RNASE4 RNASET2 RNF152 RNF19B RNF32 ROBO4 RPS13 RSAD2 RTP4 RUNDC3B S100A4 S100A8 S100A9 S100B S100G SAA1 SAMD9L SASH3 SAT2 SAXO1 SBNO2 SCIN SCN3B SCRN1 SDR42E1 SEC61A1 SELENOP SERPINA3 SESN2 SETD7 SGCE SGK1 SH3BGRL SH3BP2 SHISA2 SHPK SIDT1 SLAMF6 SLC15A2 SLC16A1 SLC16A11 SLC16A3 SLC16A6 SLC16A9 SLC17A4 SLC1A1 SLC20A1 SLC22A1 SLC22A4 SLC23A2 SLC24A3 SLC25A37 SLC27A2 SLC28A3 SLC2A4 SLC30A10 SLC35D1 SLC35E3 SLC37A2 SLC47A1 SLC49A4 SLC51B SLC5A9 SLC60A1 SLC6A4 SLC7A10 SLC7A11 SLC8A1 SLC9A3 SLFN12L SLITRK6 SMAD7 SMARCD3 SMPD3 SMPDL3B SMPX SNRK SNTG2 SOBP SOCS1 SOCS2 SOCS3 SORBS2 SOX6 SPA17 SPARCL1 SPATS2L SPEG SPIB SPINK1 SPN SPPL2A SPSB4 SSPN ST3GAL4 ST3GAL5 ST6GALNAC2 ST7L STARD5 STAT1 STC2 STEAP4 STING1 STOM STRBP STUM SULF1 SULT1B1 SULT1C2 SUSD4 SVIL SYCN SYN2 SYNM SYNPO2 SYT8 TAC1 TAGLN TAP1 TAPBPL TAT TATDN2 TBC1D16 TBC1D20 TCEAL6 TCF15 TCF23 TCF7L1 TCIM TEAD4 TENM4 TENT5C TEX12 TEX9 TG TGM2 THPO THRA THRSP TIAM2 TIFA TIMP1 TINAG TLE2 TLR4 TMC7 TMCO4 TMED6 TMEM117 TMEM171 TMEM252 TMEM35A TMEM38A TMEM50B TMEM53 TMEM64 TMIE TMOD1 TMPRSS5 TMT1A TNF TNFAIP3 TNFRSF19 TNFRSF1B TNFSF10 TNFSF13B TNNI1 TNNI2 TNS1 TNXB TOR1AIP1 TP53I11 TPPP TPPP3 TRIM10 TRIM15 TRIM27 TRIM29 TRNP1 TROAP TRPC3 TRPM6 TRPS1 TSC22D1 TSC22D2 TSGA10 TSKU TSPAN2 TSPAN3 TSPAN9 TTBK2 TTC39A TTC39C TTR TUBB2A UBD UBE2S UCK2 UGDH UGT2B28 UGT2B7 UGT8 UNC5B UPB1 USP18 USP33 USP53 VAV3 VCAM1 VIT VPREB3 VWF WARS1 WFDC1 WNT5A WSCD2 WWP1 XAF1 XDH ZC3H12A ZNF428 ZNF462 ZNF618
Column: 41467_2018_7750_MOESM3_ESM.xls-comparison_Mut_d0_vs_d7-Symbol
Caption: We next examined at high-resolution the colon and caecum of Nlrp**1**  Supplementary Data 1

Genes (471): AADAC ABAT ABCB1 ABCB4 ABCB9 ABHD6 ACOD1 ACSL1 ACSL3 ACSL4 ACSM3 ACTA2 ACTC1 ACVR1C ADAMTS18 ADH5 ADM ADRA2A AFM AHCYL2 AHNAK AHRR AK4 AKR1C3 ALDH1L1 ALDH2 ALDH6A1 ALDOB ALPP AMBP ANK1 ANK3 ANKH ANPEP ANXA1 ANXA3 AOC1 AOC3 APOL6 AQP4 ARG2 ARHGAP20 ARL3 ART3 ASB4 ASNS ATP1B2 ATP2B1 AUTS2 AZGP1 B3GALT5 BARX2 BATF2 BCL2L15 BHLHA15 BKGD BMP2 BNIP3 BPHL C1QTNF4 C1orf116 C2CD4A C2CD4B C3orf18 CABLES1 CACNA1S CARD14 CAVIN2 CBR3 CCDC107 CCDC15 CCDC93 CCL20 CD14 CD177 CD300E CD320 CD38 CDA CEACAM18 CEBPB CEBPD CELA1 CEMIP CES1 CHP2 CIDEC CIMAP1B CIPC CKAP4 CKM CMTM8 CNKSR3 COBL COL8A2 COLEC10 COQ8A COX7A1 CPM CPN1 CPXM1 CREB3L3 CRELD2 CSAD CSPG5 CSRP1 CSTA CTH CTNNAL1 CTSC CUBN CXCL10 CXCL2 CXCL6 CYBRD1 CYP26B1 CYP2C18 CYP2C8 CYP4B1 CYP4F8 DACH1 DBP DDAH1 DDC DDX60 DERL3 DES DHRS9 DIO1 DMPK DNAJB4 DPEP1 DPYD DUOX2 DUOXA2 E2F7 EAF2 ECHDC3 EDN1 EDNRB EGLN3 EGR1 ELAPOR1 EMC9 EML1 ENO3 ENTPD5 EPHX2 EPOP ERO1A ESRRG F2R FABP2 FADS3 FAM161A FAM222A FBP1 FGFR2 FHL1 FIBIN FKBP11 FMO1 FMO5 FNDC5 FOS FRAT2 FUT2 FUT8 FZD3 GAL3ST2 GALR2 GBP2 GBP5 GBP6 GBP7 GCH1 GDA GJA5 GLP2R GMPR GNA14 GNAI1 GPAM GPD1 GPT GPT2 GSDME GSTM5 GZMA H1-2 H1-3 HAO2 HBB HHATL HIF1A HK2 HKDC1 HLA-DMB HMGCS2 HMOX1 HOXA11 HSD17B13 HSD3B1 HUNK IDO1 IFIT1B IFNG IFTAP IGDCC4 IGFBP2 IGFBP5 IGSF10 IHH IL18BP IL1RN IL33 IL34 IMMP2L INF2 IRF7 IRGM ITIH5 KAZALD1 KCNA1 KCNF1 KCTD17 KHK KIF15 KIF23 KIFC1 KIFC2 KLHDC9 KLK3 KRTAP13-2 LAP3 LDAH LGI2 LIMS2 LMAN1 LPL LRFN3 LRG1 LRRC4 LTF MACROD1 MANF MAOB MARCO MATN2 MCOLN1 METTL26 MFAP3L MFSD2A MIA MKX MMP3 MMP9 MS4A10 MS4A8 MSRB2 MTCL2 MTFR2 MYCBPAP MYH11 MYH2 MYL7 MYL9 MYLK MYO18B MYOM2 MZB1 NAGS NCEH1 NETO2 NFIL3 NLRX1 NR1D1 NR1D2 NR2E3 NR4A1 NRAP NT5E NUDT4 NYAP1 OGN OPLAH OSGIN2 OTC P4HA1 PAQR5 PCCA PCP4 PCSK5 PCSK9 PDE8B PDK4 PDXK PFKP PGBD5 PGM5 PHGDH PHLPP2 PHYH PISD PLA2G5 PLEKHG6 PLET1 PLIN4 PLS3 PMM1 PMP22 PNPO POPDC1 POPDC2 PRDX6 PRNP PROCR PRR5L PRSS16 PRSS23 PRSS27 PRXL2A PSAT1 PSMB9 PTK6 PTPN13 PTPRB PTPRF PTX3 QPCT RAB6B RADX RAPH1 RARB RARRES2 RASGEF1B RASSF4 RBPMS2 RDH16 REC8 REEP6 REG3A REG3G RETSAT RGCC RGS2 RGS5 RHOD RIMKLA RIPK3 RNASE4 RNASET2 RNF152 RNF32 RSAD2 S100A8 S100A9 SAT2 SAXO1 SCIN SCN3B SDR42E1 SELENOP SERPINA3 SESN2 SGK1 SHISA2 SHPK SIDT1 SLC15A2 SLC16A1 SLC16A11 SLC16A3 SLC16A9 SLC1A1 SLC20A1 SLC22A4 SLC27A2 SLC28A3 SLC2A4 SLC30A10 SLC35E3 SLC37A2 SLC47A1 SLC49A4 SLC51B SLC5A9 SLC60A1 SLC6A4 SLC7A11 SLITRK6 SMPDL3B SMPX SNRK SOCS1 SOCS2 SOCS3 SORBS2 SPARCL1 SPATS2L SPINK1 ST3GAL4 ST3GAL5 STARD5 STAT1 STC2 STEAP4 STOM STUM SULT1B1 SULT1C2 SYCN SYNM SYNPO2 SYT8 TAGLN TAP1 TAT TBC1D16 TCF23 TEAD4 TENT5C TEX9 TGM2 THPO TIAM2 TIFA TIMP1 TLR4 TMC7 TMEM117 TMEM171 TMEM252 TMEM35A TMEM38A TMEM50B TMIE TMT1A TNF TNFAIP3 TNFRSF19 TNFRSF1B TNFSF10 TNFSF13B TNNI1 TNS1 TPPP TPPP3 TRIM10 TRIM15 TRIM29 TRNP1 TRPM6 TSC22D1 TSPAN2 TSPAN3 TTBK2 TTC39C TTR UGT2B28 UGT2B7 UGT8 VAV3 VWF WARS1 WFDC1 WSCD2 XDH ZC3H12A ZNF428 ZNF618
Column: 41467_2018_7750_MOESM3_ESM.xls-intersection_WTd0d7vsMutd0d7-Unnamed_0
Caption: We next examined at high-resolution the colon and caecum of Nlrp**1**  Supplementary Data 1

Genes (225): ABCG2 ACAA2 ACSS1 ACTG2 ADA ADCK5 ADGRF1 ADH1C AFF3 AGT AKAP19 ANKRD37 ANKS6 APCDD1 AQP1 AREG ATG16L2 BAK1 BANK1 BCL11A BEST2 BEX4 BHMT2 BIRC5 C6orf47 CA4 CCDC198 CCDC66 CCDC71L CCL2 CCNA2 CCR7 CD22 CD83 CDCA8 CEP104 CEP55 CHAC1 CHGA CHGB CHI3L1 CHRDL2 CIT CKS1B CLDN8 CLEC4D CLEC4E CLVS1 CMA1 CNN1 CNR2 CPED1 CPS1 CXCL14 CXCR5 CYP3A7 CYTIP DAPL1 DCP2 DMGDH DPH3 DRC1 DTX1 DYNLT1 E2F8 EHHADH EIF2S2 EIF4E3 ENPEP ENTREP1 EPGN ETS1 FAM234B FCER2 FCGR1A FCMR FLNA FLYWCH2 GAS2L3 GBP4 GDPD2 GGH GIMAP1-GIMAP5 GLO1 GLS GNAL GNAS GRPR GSTA5 HILPDA HLA-DOA HMGCR HP HSPA12A HYKK HYOU1 IDI1 IFI16 IFI44 IFIT1 IFIT2 IFT172 IL11 IL13RA1 IL1B IL22RA2 IL2RA IL6 IL7R IQSEC1 IRF2BPL ITPKC ITPR2 KBTBD11 KCNQ1 LGALS2 LPAR3 LPIN2 LRRC1 LTB4R LY6D MAT2A MB21D2 MBP MEDAG MEP1A MKRN2OS MMP10 MSLN MTHFD2 MYLIP NDC1 NFATC1 NOS2 NPC1 NTN3 NTN5 NTRK2 OSMR PAPSS2 PBLD PDIA4 PDPN PGC PIGA PIGZ PIMREG PLAUR PLBD1 PPARGC1A PPME1 PPP1R3D PPP1R42 PRR32 PSAPL1 PSD3 PYROXD2 RAC3 RAD51 RASSF6 RASSF9 REG4 RETREG1 RGS1 RNF183 RRM2 RUMY1 RUNX1T1 S100A14 S100A16 S1PR1 SATB1 SELL SERTAD1 SH3BP5 SLC10A2 SLC13A2 SLC26A3 SLC27A4 SLC3A1 SLC40A1 SLC7A5 SLCO2A1 SLPI SNN SPP1 STAP1 STEAP1 STXBP5L SYNE1 TACC3 TBC1D10C TC2N TCF21 TEF TENT5B TFRC TNFRSF13C TNIP3 TRDMT1 TRHDE TRIB3 TRPA1 TRPV6 TUT4 TXNIP UBE2B UBE2C UGT1A1 UHRF1 UNC5A VCAN VEGFD VPS13C VSTM5 VWA5A WHRN XRCC4 YIF1A YPEL3 ZBP1 ZBTB42 ZDHHC2 ZNF318 ZNF536
Column: 41467_2018_7750_MOESM3_ESM.xls-specific_WT_WTd0d7vsMutd0d7-Symbol
Caption: We next examined at high-resolution the colon and caecum of Nlrp**1**  Supplementary Data 1

Genes (389): ABCA1 ABCB6 ABCC5 ABHD3 ACBD4 ACTA1 ADAM33 ADAMTS8 ADIPOQ AGTR1 AICDA AK2 AKNA ANKRD24 APBB1IP APOBEC2 APOBEC3B AQP11 ARF1 ARHGDIB ARL4D B2M B3GALNT1 B3GNT5 B3GNT7 BCAT1 BMP8A BPNT2 BTK C1GALT1 C1R C3 C5 C6orf62 CA3 CA7 CABCOCO1 CACNA1G CACNA2D2 CALCRL CALHM6 CALR CAV3 CAVIN1 CBR1 CCDC106 CCL19 CCN1 CCR6 CCS CD36 CD47 CD5 CDC42EP3 CDC50B CEACAM20 CELSR1 CFD CHMP4B CHPT1 CHRDL1 CHST11 CHST13 CHST3 CIDEA CISH CKB CLCA4 CLDN2 CLDN4 CLEC3B CLEC5A CLMP CLU COL23A1 CORO1A CP CPE CPXM2 CRIM1 CSPG4 CST7 CTF1 CXCL13 CYP20A1 CYP2C9 CYP2E1 CYP2F1 CYP2S1 CYS1 CYTL1 DCT DDX43 DEF6 DGKG DGKH DGLUCY DHX58 DIXDC1 DMD DMP1 DNAI4 DPPA5 DTNA DUSP10 DYNC1LI1 DYNC2I1 DYNLT2B EEIG1 EFHB EGR2 EMCN EMP2 ENAH ENKUR ENPP5 ESM1 ESR1 EXOC3L2 FABP4 FARSA FAT4 FBLN7 FBXL16 FDXR FEN1 FERMT2 FES FILIP1 FLNC FN3K FOSB FOXF2 FRAS1 FRMPD1 FXYD1 FXYD6 GABPB1 GADD45A GAL GAS1 GHR GNG11 GPR17 GPR37L1 GRB14 GRP GSTK1 GSTM1 GSTM3 GTF2A1 GUCY1A1 H2BC11 HADH HAS2 HBE1 HCLS1 HECTD4 HLA-A HLA-DMA HMCN2 HPGD HSD17B2 HSD3B2 ICAM1 ICOS IGF2 IGSF3 IL12RB1 IL15 IL18 IL1R2 IL21R IL22 IL27RA IL4R IRAG1 IRF2BP2 ISG15 ISOC2 ITGA1 ITGA11 ITGA8 ITGAL JCAD JUN KCNA6 KCNJ8 KCTD15 KIAA0408 KIF26A KLHL27 KLHL6 KRT23 LAT LCN2 LCP1 LDHB LEPR LMNB1 LMOD1 LMTK1 LPXN LRIG2 LRP4 LRP8 LRRC59 LSS MAGEH1 MAP4K1 MCM3 MCRIP2 MEF2B MEIS2 MERTK METTL15 MMP15 MMS22L MOGAT2 MRAP MUC13 MYBL2 MYL4 MYOM1 NCAM1 NCF2 NCOA7 NEFL NENF NEXN NFKBIZ NID1 NKD1 NQO1 NREP NRP2 NTS NXPH3 OAS2 ODF2 OPHN1 PABPC1 PALLD PALMD PCDH12 PCDH17 PCNX1 PCP2 PDE11A PDE4DIP PDIA6 PDZRN3 PELI2 PFAS PGLYRP1 PHLDA3 PIERCE2 PITPNM3 PLA2G12B PLA2G4F PLCD3 PLEKHA1 PLIN1 PLP1 PLXNA2 POU2AF1 PPARA PPM1E PPP1R1A PPP1R3C PRAP1 PRKCZ PRLR PROCA1 PSD PSMB8 PTN PTPRS RAB3B RAI14 RASL12 RASSF10 RBMS3 RETN RHOBTB3 RHOU RIMS1 RNF19B ROBO4 RPS13 RTP4 RUNDC3B S100A4 S100B S100G SAA1 SAMD9L SASH3 SBNO2 SCRN1 SEC61A1 SETD7 SGCE SH3BGRL SH3BP2 SLAMF6 SLC16A6 SLC17A4 SLC22A1 SLC23A2 SLC24A3 SLC25A37 SLC35D1 SLC7A10 SLC8A1 SLC9A3 SLFN12L SMAD7 SMARCD3 SMPD3 SNTG2 SOBP SOX6 SPA17 SPEG SPIB SPN SPPL2A SPSB4 SSPN ST6GALNAC2 ST7L STING1 STRBP SULF1 SUSD4 SVIL SYN2 TAC1 TAPBPL TATDN2 TBC1D20 TCEAL6 TCF15 TCF7L1 TCIM TENM4 TEX12 TG THRA THRSP TINAG TLE2 TMCO4 TMED6 TMEM53 TMEM64 TMOD1 TMPRSS5 TNNI2 TNXB TOR1AIP1 TP53I11 TRIM27 TROAP TRPC3 TRPS1 TSC22D2 TSGA10 TSKU TSPAN9 TTC39A TUBB2A UBD UBE2S UCK2 UGDH UNC5B UPB1 USP18 USP33 USP53 VCAM1 VIT VPREB3 WNT5A WWP1 XAF1 ZNF462
Column: 41467_2018_7750_MOESM3_ESM.xls-specific_Mut_WTd0d7vsMutd0d7-Symbol
Caption: We next examined at high-resolution the colon and caecum of Nlrp**1**  Supplementary Data 1

Genes (13): ADIPOQ BEST2 CA3 CAMK2B CFD HP IL1B KRT23 LENG1 MMP3 SLC2A5 SLC3A1 SLPI
Column: 41467_2018_7750_MOESM3_ESM.xls-comparison_Mut_vs_WT_d7-Symbol
Caption: We next examined at high-resolution the colon and caecum of Nlrp**1**  Supplementary Data 1

Paper: PMC6297353
